Paper: PMC10966561
Source: Rummagene, which extracts columns of genes from supplementary tables. Genes are given as human symbols even where the study used another organism, and not in the table's order.

Column: ADVS-11-2306305-s001.pdf-3-Genes
Genes (15): ALPL, BMP2, BMP4, CXCR4, FOXO1, KRT15, LEF1, LGR6, MMP1, VCAN, VIM, WNT10A, WNT5A, WNT7A, ZEB1
